Paper: PMC10667257 (part 1 of 2)
Source: Rummagene, which extracts columns of genes from supplementary tables. Genes are given as human symbols even where the study used another organism, and not in the table's order.

Column: 41467_2023_43504_MOESM5_ESM.xlsx-Pseudobulk_INSvsHC_PBMClineages-B_cell_DEGs
Caption: lineages to account for biological replication. We identified 1976 genes that were differentially expressed (|log**2**)  Supplementary Data 2
Genes (913): SNX17, TNFSF12, CHD2, ZC3H8, CIITA, SMPD4, RSBN1, WASF2, ZNF106, VPREB3, HCST, KANSL2, NIT2, CKLF, AP2S1, CAP1, PPP2R3C, BTBD1, NUDC, ARPC5, CTSD, NAA50, ATP5PD, FAM241A, ADAM8, FCGR2B, RPGR, TMEM147, ADD3, PARVG, RPS6KB2, BIN1, TLE4, DKC1, RNF4, LMAN1, RAB24, INO80D, RRP15, NSMCE1, RBMS1, HLA-F, ADISSP, IMP4, RASGRP2, SYK, AKR7A2, SLC25A28, CD53, RPS6KA3, PTK2B, POLR1C, SETBP1, INO80E, NUTF2, SLC38A10, SNX8, CNFN, TLK2, CARD16, IP6K1, DGCR6L, HSD17B10, STOML2, DDAH2, PAIP1, STK17A, HEXD, BIN2, NCOA7, RAC2, PHPT1, FKBP2, LY86, ATOX1, SEMA4B, GPX1, EPRS1, PNOC, SDF4, RPF1, SNX10, CLIC1, MSI2, NDUFB2, BANK1, PRRC2C, HIF1A, BRI3, HNRNPH3, PGLS, CRIP1, PLAC8, GNPTAB, CEP95, PHF1, OS9, KYNU, RER1, TPP1, MAP4, CTSC, SDF2L1, POLR2B, FOXP1, SH3BGRL3, MTIF3, ATP5MC1, FAM120A, PRDX4, GPI, PDAP1, CCDC167, YBEY, ZFP36L1, TMED3, PRPF40A, OSTF1, GMFG, GAPDH, SSR3, HM13, DBF4, DDOST, ARRB2, ARRDC1, AFF3, PLD4, PRKD3, EBAG9, SRM, AGO2, SPOCK2, RC3H2, DPEP2, MORC3, ANTXR2, AIDA, MRPL3, SERF2, CTSZ, REEP5, ALDH16A1, NCR3, NKAP, CAT, DOCK8, JCHAIN, GTF3A, ECHS1, EPB41, FAM133B, NUP58, PSENEN, SCP2, COX4I1, NUDT1, IL6ST, ATRX, NKG7, CD27, DDX1, USO1, CAPN2, MCTS1, SAP30BP, CPNE1, CTSS, DDX24, PEPD, GALNT2, CHPT1, AP2M1, TPI1, MEX3C, HINT2, S100A10, POP5, ADSL, TCIRG1, GPAA1, RNASE6, IMPDH1, ZBTB32, TMEM205, BCL2A1, PARVB, POU2F2, YTHDF1, PSMD9, RBM25, RNF145, MPST, SASH3, CTDSP1, TADA3, GPR137, VEZF1, MAPKAP1, LSM4, MIF, UBE2J1, LHPP, SPG21, MRPL40, FCHSD2, RICTOR, RASAL3, USF3, GRK5, FBXW5, PSMB10, FKBP11, SNIP1, CCNY, PSMD11, ZDHHC21, ARPC1B, POU2AF1, RNF213, COX6B1, APBB1IP, ISG20, IFI27L2, ITPA, CTBP1, ARHGAP24, ZEB1, CCND3, MPHOSPH10, NME3, COMMD2, LOC102723407, SAR1A, TPD52, DUSP22, USP48, IFT25, NRDC, NDUFB7, HSP90B1, UBA1, FMNL1, TSR2, NUCB1, GPR108, BTK, FGR, NOTCH2, RNF103, SSBP4, SPCS1, SART1, CSNK1D, PKM, ECI1, TNRC6B, JPT1, CDC16, YTHDC1, ILF3, TIMM13, FAM3C, NEIL1, PNKD, BANF1, TBC1D10C, PHF14, NICOL1, HAUS3, EEIG1, RYBP, PRMT1, NCF4, CCDC69, MIF4GD, PSME1, NDUFB6, PTPRJ, THRAP3, TMEM160, LGALS1, FBRS, TRAPPC5, MECP2, SKIL, ITM2C, RIPOR2, IFNGR1, PHKB, CMTM7, TALDO1, FOXO1, BEX2, RARA, NEDD8, KIAA2013, DYNLT3, DYNLRB1, POLR2M, CD72, ATP5MF, ATP6AP1, YAF2, LRRFIP1, FAM76B, BACC1, UCKL1, TKT, AP1G1, MVP, SQLE, HLA-DOB, STAG2, RBCK1, ACTN4, AHCTF1, FERMT3, NME4, IQGAP2, SND1, NDE1, PPP1CA, LMAN2, SH3BP1, ACAA1, SIPA1L1, FCMR, HMGN3, DYNC1LI1, TEX264, FAM174C, PLEKHJ1, DESI2, PSME2, WBP1, ETFA, TMEM219, NDUFS7, POLR2L, POM121C, PTBP2, FIBP, TBC1D9, RBM34, NRIP1, DPM3, GNAI2, XAB2, MED19, POLB, FCRL1, PSME4, RFXANK, PRDX2, CRTC2, SMAD3, MRPL52, CYB561D2, TSLIG2, CFL1, SRSF10, PALM2AKAP2, COMMD1, ATP5IF1, ADAM28, NDUFB5, VASP, WIPI2, ANAPC5, PMVK, SAMM50, PPIB, ATP6V0E1, MZB1, TMSB4X, ITGA4, NDUFS8, RPS27L, SP140, GPSM3, AP1S2, NDUFAF3, ANXA4, ACADM, SLC25A38, IFITM2, GOLM2, PLPP5, SUPT16H, SPI1, BCL7C, BAX, IDH2, SSR4, ANXA2, NUDT22, TFIP11, ANXA5, CCDC107, ATP5PF, NBPF14, JARID2, SSR1, CDK11B, DAD1, CHD6, EIF1B, PDCD5, CRELD2, CYBB, NUCKS1, RNASET2, LCP1, IGFLR1, MYO1G, ACP5, PTOV1, USPL1, TMEM154, TRAPPC1, AKR1B1, KAT6A, NDUFB10, DERL3, RIPOR1, PHB1, NAA38, IRF7, POLR3GL, P4HB, TBC1D15, ATP6V1H, CAPN1, THAP7, ITGB2, UNC93B1, FLNA, NUP54, WHAMM, DRAM2, SH3BGRL, OSBPL10, CLMB, CNOT1, PSMB9, SLC37A1, RAB22A, MYDGF, ZBTB35, RBPJ, ARID4B, KRTCAP2, CD99, VAMP5, IDH3G, CDK2AP2, LAT2, MRPL50, CALHM6, AHCY, FGD3, SHMT2, MAP2K2, LAMTOR2, RBFA, FNIP1, ARMC8, XPO4, YIF1B, DENND5B, DNPH1, RRP8, CDYL, PTPN12, UPF3A, WAS, MRPS34, ACTG1, CHLSN, MYL12A, TRADD, B4GALT3, S100A4, CNOT8, NDUFA2, FTH1, NCF1, TSPO, CLPP, DDX39A, ZBP1, RELT, IGLL5, SLC25A39, CD52, DBNL, POLR2E, ADAM19, TNFRSF13B, MANF, SREK1IP1, DMAC1, ARPP19, GRK6, CCDC137, MAP2K7, OPA1, SCPEP1, RHEX, STRAP, NAXE, ABRACL, LUC7L2, KPNA3, ZCCHC10, TRAF3IP3, PRDX5, VAMP2, FADS3, HSPH1, SECISBP2L, EZR, DUS2, SEC11C, THEMIS2, SKAP2, DNAJC2, ATG16L2, NFATC2IP, TXN, PIP4K2A, ITGB7, MRPL9, HIP1R, RALGPS2, TNRC6A, UQCRC1, SUN2, PYCARD, TMBIM4, CDK2AP1, RNASEH2C, MLEC, PDIA6, TCERG1, ANKRD11, SIPA1L3, TBC1D5, PLEKHG1, MCUB, HCLS1, PARP1, TRAPPC6A, PITHD1, CORO1B, FOXJ3, IKZF5, VTA1, IL2RG, CYLD, MPG, FUOM, DDIT3, CEBPZ, GABARAPL1, CIRSR, KRAS, GSTM1, TBC1D22A, RPRD1B, AKR1A1, WAC, HDAC1, TTF1, TSC22D4, UBE2A, SHKBP1, B2M, PIK3IP1, LATS1, LRP10, USP9X, PLEKHF2, TAOK3, METTL26, PCED1B, S1PR1, RSU1, IL21R, COL19A1, ARHGAP30, GNPTG, WDR13, SATB1, POLD4, HLA-DPA1, IER3IP1, PRKCB, HDLBP, S1PR4, DYRK1A, BTF3L4, EIF3J, WDR75, LMBR1L, M6PR, CUL2, FLOT2, RRBP1, KDELR2, ANKRD12, CPNE5, SIT1, CCS, ACSS1, SVIP, CRNKL1, MZT2A, PIK3AP1, CAPG, EBI3, ISCU, FCRL2, CLNS1A, INPP5A, CLPTM1L, BTN3A2, ZNF326, BCAS4, CUTA, DHX36, C1orf162, TSPAN33, PES1, GRN, SP110, DENND1C, MTCH1, RALBP1, GSDMD, RPS6KB1, ERCC1, BCAP31, HMG20B, GNG7, FUT8, MSN, DECR1, TSG101, PIK3CA, THUMPD2, COQ4, ADI1, OAZ1, MAP4K1, UBL7, ARHGAP17, NFKB2, IST1, TRAPPC10, REX1BD, HSPA14, SELL, NR3C1, PREX1, OGFR, PTPN6, CORO1A, CD2AP, LIME1, SNAP23, ZNF451, BRAF, CTNNBL1, CSGALNACT1, SNRNP40, PSMC5, MMD, LAMTOR4, ACO2, LSP1, CPSF7, PTPN18, LTV1, TXNDC5, C12orf75, ACAP1, SEL1L3, SNRPA1, FAM50A, HPS1, NAAA, RUBCNL, ITGAE, ACTB, SMIM7, CCDC93, RHBDD2, HDAC7, STUB1, NDUFA11, PARP15, AURKAIP1, FASTK, LY6E, ACADVL, LAMTOR3, ABCG1, RNASEH2B, MGAT1, DHX40, FDPS, HDAC9, RB1CC1, SHISA5, AP1G2, CD24, NAA10, SLC25A1, ARSA, TMEM258, RELA, MAP2K1, ANAPC16, NDUFA3, TCF3, GSTK1, CIAO2A, CYB561A3, PPM1A, ANTKMT, TFEB, FGD2, FBXO9, TMEM41B, USP14, MAZ, ASB8, CALCOCO1, EAF2, TUBA1A, MACO1, IFNAR2, STK38, CTSH, DNAJB1, CYBA, YIF1A, COTL1, MFNG, RPN1, SEC61A1, HCK, PLD3, GMDS, FCRLA, STX10, BLNK, PDXDC1, RCN2, IMPDH2, SH2B2, RABAC1, FKBP1A, DIAPH1, USP47, MGST3, PFN1, DCP1A, FKBP3, NUBP1, ALOX5AP, HERC2, COPS6, CAPNS1, PHYKPL, NAA25, PDLIM1, AGFG1, TMEM14C, LARS1, MGMT, BSG, HPCAL1, PDIA4, KAT6B, KDELR1, FCGRT, CD19, SLBP, NIFK, NIBAN3, RNPEPL1, TWF2, BAZ2A, ERVK3-1, CTSA, SYNGR2, CTPS1, SYTL1, ZFP91, FAR1, GET4, PPP1R14A, PPP4R2, IRF2, ATAD2B, USP16, COPZ1, NAA16, CNN2, ABHD17A, GLCCI1, SELENOO, CHST11, DRAP1, USP3, ARID5A, ANAPC11, COMT, LAGE3, PPIL4, CD38, SNRNP25, MACF1, CDC26, SELENOW, ZNHIT1, PDCD4, MS4A1, GDI2, SRGN, TUFM, ARL8B, RIPK1, RPN2, DEF6, BRK1, ECH1, PAPSS1, TRPT1, HCFC1R1, DHPS, BLOC1S1, GAB2, ARHGDIB, TSR3, EMB, S100A6, DUT, MAPK8, YIPF5, UQCR11, PRDM1, TMEM230, NAA20, OSTC, PCGF5, LYSMD2, NECAP1, USP10, GNA13, ETFB, EVL, SH3BP5, CAPZB, ANXA6, TMEM256, PIP5K1B, MAN1A1, KAT2A, MRPS26, ACTR10, TLN1, USP7, TSTD1, CD1C, FLI1, NT5DC1, RNF141, RBX1, VDAC3, TMSB10, KPNA1, ITGB1, CD81, PCIF1, ACYP2, SLC3A2, SYS1, BCL6, LYPLAL1, CANX, SMIM14, OXR1, DCPS, HERC1, OGFRL1, DHX15, CYBC1, TRABD, NHERF1, PRXL2C, ITPKB, TBCB, ATP5MC3, ZNF395, VPS13C, FOXK1, CDK11A, UCP2, CD86

Column: 41467_2023_43504_MOESM5_ESM.xlsx-Pseudobulk_INSvsHC_PBMClineages-Monocyte_DEGs
Caption: lineages to account for biological replication. We identified 1976 genes that were differentially expressed (|log**2**)  Supplementary Data 2
Genes (815): MCTS1, SMAP2, FGL2, MKLN1, TRABD, NUP54, CHD7, PIN4, FCHSD2, NCBP3, ATP1B3, PIH1D1, GLUL, NSMCE1, ARHGEF2, SREBF1, PIK3CB, STOML2, VCL, POLR2E, PPP1CA, CRTC2, RBM10, ALDH16A1, CTSL, CARD16, SYN1, CHID1, TRADD, SPN, MED13L, MAP3K14, PIEZO1, SLC38A12, TSPAN32, UQCC2, WIPI2, CHCHD1, CAPN1, UBL7, WDFY1, NCOR2, AP1M1, VPS13C, DOCK8, PLEKHA2, MN1, CUTA, FEM1C, GPATCH8, DECR1, RAPGEF1, ARRDC1, FKBP3, UBXN7, ZBED11, TBC1D10C, GPR108, CISD3, CFP, AMFR, UTRN, SYNJ2, OAS1, MGST2, GSN, LILRA1, PRMT1, LAMB3, CD84, TRPV2, GPBAR1, RBPJ, RNF149, BCAR3, NDUFAB1, PHF1, MRPL51, CDIPT, SLC27A3, TBXAS1, MGAT4A, PICALM, ACAA1, DHRSX, FOXO1, SELENOW, TBC1D5, ZFYVE16, SERPINB6, DDX46, COMMD8, IFT25, FURIN, TRAPPC1, TSR3, RNF114, FAM107B, CARD19, NDUFA7, TBC1D22A, CYBB, KAT6A, SGSH, STX3, ATG16L2, BRWD1, PHB1, MGST3, IMPA2, GALK1, TSPYL2, NAGPA, LRRC8C, ORMDL1, DPEP2, GGA1, PPP1R11, HSPH1, NRIP3, FABP5, BTN3A2, LYPD3, AIF1, HTT, SATB1, HAPSTR1, EIF4EBP1, ATP5IF1, SLC38A10, UROD, IGF2BP2, RHBDD2, DBI, PID1, HADHB, HK3, ZFP91, SPAST, GATAD2B, TNFSF13, ING5, EPRS1, C11orf21, IST1, DCAF5, PA2G4, CXCL16, CORO1B, SCARB2, PLBD2, IQGAP2, PLAC8, H2AC25, PIK3CA, YIPF3, PRKDC, NAA16, APOBEC3C, COQ4, FYB1, PIKFYVE, IL32, SMPDL3A, NCF4, ZNF326, CAT, EHBP1L1, CORO1A, DCAF7, HES1, TMPO, SLC8B1, RIOK3, SLC37A3, GLG1, INTS11, JAML, SOAT1, MAPK8, SMOX, TRIM44, ECHS1, LBR, MS4A6A, CCND2, PSME2, UBL5, ALOX5, GGA2, CPEB4, SCLT1, UFL1, COG3, AAK1, TNNI2, NME3, MAP4, HVCN1, ETFB, RFLNB, MFNG, ATRX, CD1C, KLHDC3, NDUFAF2, NDUFA13, TP53INP2, PHACTR1, MPV17, RPS6KA4, SEMA6B, JOSD2, NDUFA12, HAGH, FCGR3A, GAB2, RALB, PDE4DIP, TIMM10, TIMM8B, DUT, PCIF1, PDHA1, FLNB, PHLDA2, PER2, RALGDS, TNFRSF1A, SLC26A11, DOT1L, RIT1, YIF1A, AKR1A1, CCS, GABBR1, JAK2, USP12, SELPLG, ARPC3, GORASP2, RANBP1, PFN1, PTBP2, FDPS, RBL2, MRPL3, PARK7, TMEM14B, MYL12A, EEPD1, EIF2AK4, SOX4, PARP6, SDR39U1, RRP7A, SOCS6, OSTC, MSRB2, PAK2, PLEKHJ1, LMNA, MTMR10, PPM1M, VPS29, IL6ST, PRDX1, PRDX3, DEDD2, USP47, KDM5B, ARPC5, RTN3, SLC9A8, LMTK2, RPRD1B, GPS1, TLE3, GLRX3, TAX1BP3, DUSP10, NAA38, CTR9, SLC24A4, PDIA4, LMBR1L, ATP5MK, NDUFB6, RB1CC1, MMP19, MRPS25, YIPF5, GNA12, NAGK, CASP1, PLEKHM1, LAGE3, SAFB, ZNF385A, OSGIN2, SF3A3, ECH1, BLVRB, PARVG, SELENOO, GLMP, DYRK1A, PLEKHM2, POLR2A, SIGLEC7, KIAA2013, C1orf162, AKR7A2, RNF103, FGFR1, ABCA1, PRDX5, EEA1, ZNF350, STAC3, DUSP23, APEH, CYTH4, YIPF4, UBA1, SCP2, GNA13, MEA1, ARPC1B, POU2F2, ALAS1, CORO7, SNX30, CRELD2, CIRSR, ARFGEF2, ATP6V0E1, SUCLG1, DNAJC10, SYNJ1, HCK, GEM, PDCL3, CDK5RAP3, HCLS1, MAP4K3, COMMD4, PRICKLE4, ATP5MC3, TMEM230, H1-10, VOPP1, AP2M1, IL13RA1, RUBCNL, PCBD1, SMCO4, CAP1, CDK2AP1, LILRB2, COXFA4L3, MTIF3, NIPSNAP3A, DNAJB1, NT5C2, DYNLRB1, TMEM205, RRAGD, NPC1, IFI35, MPP1, MAPKAP1, ETFA, PARP1, ICAM2, ARPC4, MINK1, SMAD3, LSM4, R3HCC1L, FLI1, FLOT2, STX1A, STX8, LGMN, BEST1, FAM89B, SNX9, PIP4K2A, CCND3, NDUFB5, CD33, MRPS12, MYCBP, SDHC, GATAD2A, RNASE2, MTMR3, GTF2H5, CD302, MTCH1, RGS19, GUCD1, PMVK, DBNL, SQSTM1, CEP170, AK2, CRTC3, ANAPC5, LPP, CD109, IRF3, RFX2, CCDC71L, SKIC8, TM9SF4, NDUFS6, KBTBD8, ZNF746, CHMP2A, DGUOK, GABARAPL2, FUCA2, DNAJB5, KAT6B, IL1RN, NDUFB3, FOSL2, RRAS, SHISA5, MRPS34, MYLIP, ZFPM1, DHRS4, MRPL27, SSRP1, TADA3, CYBC1, MVB12A, SAMHD1, PLPBP, ERI3, ECHDC1, GLIPR1, BRD1, CD82, MNDA, UROS, ARHGEF6, SELENOH, HIKESHI, COMMD1, PSMD4, TBC1D15, NME1, TRIB3, FYTTD1, CCDC107, SELL, CDC40, RNASE6, SPOCK2, POP5, TIMM17B, CAMK1, WHAMM, RAB4B, PGPEP1, EID1, MRPL34, TMEM179B, SULT1A1, HDAC1, UQCR10, ALDH2, MED13, KDM3A, MPND, TMEM141, RSU1, HERC1, FIBP, PIN1, LARS1, DHRS3, ISG20, MRPL22, TMCC3, PPM1A, ITPRID2, XAB2, PDAP1, SRM, IGFBP7, ABI3, ATP6V1H, SLC6A6, APIP, ADI1, GPRIN3, CAPG, FAM174C, SND1, RTL8C, CPNE1, GCH1, ICOSLG, ILK, CPNE3, HSD17B10, NAAA, NRDC, TDP2, TBCB, NKG7, ARHGDIB, ASB8, ZFP36L1, NCKAP5L, SNRNP25, ITPKB, MTCH2, SYTL1, CNDP2, CLPP, RELT, LIPA, PHF12, FKBP1A, ROGDI, ACO2, ITGAX, PYGL, TATDN1, FOXK1, AOAH, MDH1, SPG21, PHF10, CIAO2A, NHP2, NAA10, ATP2A3, DPYD, MGMT, BANF1, RASSF1, KRR1, PSENEN, VAMP8, COA4, MYCBP2, LRRFIP2, PHIP, EMP1, RASGRP3, PIK3R5, CLK4, EXTL3, ZBTB43, RYK, FGD2, NDUFB2, COPS6, DCAF15, BIN2, MVP, SMIM13, MRPL43, TPCN1, PSMA5, TNRC6A, SLC25A11, IARS2, ATP5PF, PILRA, SERPINE1, HIF1A, ELF4, DNAJC19, GLB1, DHPS, ITCH, XIAP, FCER1G, LITAF, PPP1R3B, HDAC10, UBE2R2, PSMC5, ATP5MC1, TMEM208, BTK, DPYSL2, SNRPD3, NDUFA3, RNF5, OASL, BAX, TMBIM4, PDCD6, COPZ1, EIF1B, PSMD3, S100Z, MRPL11, BRAP, RBCK1, RAF1, RREB1, TALDO1, TLK2, PSMB10, NAGA, POLD2, PSMB8, TOR1AIP1, BCKDHA, BLTP3B, IL1R1, CYB561D2, IRAG2, TAF15, EAPP, ATP5MF, ANKDD1A, SWAP70, ECI1, JARID2, FAR1, AHCTF1, ITGAL, H1-0, IFITM10, SIPA1, RSRC1, SLC23A2, FES, USP24, ITGAV, ABCG1, GLRX5, G6PD, ZNF292, MRPL24, TMEM154, POLE4, ADA2, ZNG1E, BTG1, BSDC1, PAK1, MECP2, UBE3C, REEP3, TRAPPC6A, PIK3CG, FASTK, COMT, TSLIG1, BROX, NRIP1, YIF1B, CPSF7, GTPBP6, PPARD, ITPA, HMCES, CMTM7, GCC2, LGALS9, ACBD6, BAZ2B, DSE, RASSF4, SNAP23, SGK3, POLR2G, RAB8B, CDK2AP2, ATG2A, OSTF1, NUDT16, MTLN, MEGF9, ARMC8, COMMD2, FKBP5, NDUFAF3, DNLZ, SCIMP, MYO9B, LAMTOR2, SMIM14, SLC66A3, POLD4, ANXA6, TOMM40, FBXO9, PSMB9, ACTB, RIPOR2, NEDD9, HMGN3, TMX1, CALML4, CHMP4B, LMAN2, CCT7, LILRA5, CD163, PEPD, IGSF6, CPPED1, MBD1, KDM2A, UBR5, IL1R2, SNX17, PPRC1, BANP, YWHAB, RNASEH2C, OSGEP, THRA, ZNF516, RER1, RICTOR, ARID3B, SREK1, PYCARD, GSDMD, GET4, RNF216, PLD3, RAB24, COMMD7, ADISSP, LRRC25, STUB1, TMOD3, ANTKMT, ATXN10, DAD1, EMB, TFEC, ARHGAP21, TMEM70, UIMC1, SMC1A, FNIP1, LAMTOR1, SQOR, IRAK1, POLR3GL, BMAL1, NCF2, SIGLEC10, DESI2, CTNNB1, MGAT1, UBAP1, COA3, MIF4GD, MAP4K1, CSF1R, NOLC1, PRR13, SKAP2, CUEDC2, MRPL52, DCTN2, ATP5PD, RNF145, CXXC5, HDAC9, STAT6, TUT4, ANAPC16, CNOT1, SPCS1, ANXA4, NUDT22, ZFAND6, NEDD8, HINT2, RAP1A, THAP4, GK, CARD9, NFAT5, HMGB3, PLCB2, SGTB, POLR2F, GNA15, PRKCB, CLEC12A, PTPN18, LRRC8B, PPP1R10, AHR, TMEM14C, UQCRC1, BCL9L, JCHAIN, B3GNT5, CEP95, HDAC4, TUFM, AP1G1, CHD2, TAMALIN, RPA3

Column: 41467_2023_43504_MOESM5_ESM.xlsx-Pseudobulk_INSvsHC_PBMClineages-NK_cell_DEGs
Caption: lineages to account for biological replication. We identified 1976 genes that were differentially expressed (|log**2**)  Supplementary Data 2
Genes (568): BRWD1, BMAL1, SKAP1, OSTF1, HMGN4, TALDO1, PLD3, RALA, TMBIM4, NBL1, RELL1, KLRD1, FLOT1, PNKD, SSBP3, CDK11A, UBE2L6, HELZ, CYLD, MORF4L2, DCAF11, CARD8, GSN, PSTPIP1, KLRF1, TBXAS1, RB1CC1, TSPO, TXK, PRF1, SARNP, PPP5C, RGS14, PFN1, C11orf21, MED23, SCRN2, PKM, CISD3, CCDC107, GSTM2, NEU1, UBE2A, STUB1, ATP8A1, RBM34, CCDC93, MAD1L1, HERC2, TNFAIP8, MRPL22, N4BP3, C19orf25, RIPOR2, IFITM2, RAB8B, SH2D1A, PRMT1, RNF187, RNF130, MYL12A, MGMT, TAPBPL, GPR108, FIBP, IVNS1ABP, GET4, KIR2DL4, FNIP1, CD300A, MAPKAPK2, UROS, ITGB7, POP5, KLRC1, PHF1, DENND2D, DAD1, IRF2, FKBP1A, DNAJC2, FOXJ3, ADRM1, BCAP31, TMEM230, COG3, ARPC1B, CFDP1, ANXA2, COMMD1, BANF1, NUDT21, ARRDC1, PIN4, ZNF350, WHRN, ICAM2, ARPP19, LSP1, APBB1IP, ELP2, DDX17, PPM1A, FAM89B, STING1, CHD6, RASAL3, IRAG2, RNF167, PPP2R2D, RBM18, EIF1B, CDC40, CNOT1, UBR5, STRAP, PIK3R1, ACAP1, AP1S2, C1orf21, FBRS, PSENEN, PTGDR, BTN3A2, GNA13, NAA16, ANKRD49, NEDD8, TSPAN32, FZR1, TMEM41B, PARP1, EIF3B, EOLA2, PLAC8, N4BP1, FCMR, CLIC3, ITPA, BAZ2A, EMB, CNOT8, DPM3, YTHDC1, EIF3J, TEX264, MAP3K2, IFT25, CABIN1, CIRSR, SAMD3, SIK3, HSPA9, NDUFV2, XPO4, NUDT22, CYBA, EPN1, HOPX, CRTC3, IL2RG, SLC25A26, ATG4D, WHAMM, DPEP2, IDH2, LCK, MCTP2, SURF4, GSAP, FBXW5, RAB22A, DUSP10, ABCB1, RNF19A, ATG2A, GDI2, OAZ1, RELB, ISG20, MRPL52, ANAPC16, NRDC, SYTL1, ZDHHC24, H3-3B, NLRC3, H2AC19, CEP95, NDUFS7, GTPBP4, GNAI2, KCMF1, ITM2A, CHD2, NSMCE1, FYB1, PTPRJ, TMEM179B, MBP, TRAPPC1, DDX39A, CCND3, MRPL9, AP1G1, G6PD, SMC1A, ECHS1, PRKDC, TSG101, ARAF, BUD23, ZFAND6, USP14, POLR3GL, RNF114, ZFP91, MACO1, PHPT1, ERVK3-1, GZMA, PAK2, IL32, KLRC2, RPS6KA1, ATG3, IRF3, LUZP1, COMT, STIM1, SNIP1, RBCK1, TMIGD2, XAB2, PYCARD, TOM1, MFNG, FERMT3, ADIPOR1, SH3BP1, TSTD1, PSMD11, HSPA1A, CDC42SE2, USP12, ATP5MC1, CMIP, PHB1, DENND3, SAR1A, LUC7L2, PRR7, ATP5PD, HLA-DPB1, PMEPA1, TRIM44, RELT, RNASET2, NT5C2, JCHAIN, SNTB2, ARPC4, UBA1, COMMD2, FAM50A, WAS, AREG, DHPS, EML4, ARHGAP30, CLEC2B, PIP4K2A, CPNE1, SGSM3, SRP19, AGTRAP, CDK2AP2, WDR74, MAP4, VPS26A, CACUL1, ERCC3, EVL, CYB5B, ADGRG1, ETFB, IP6K1, CAMLG, TRAPPC10, ZNF267, ADD3, IST1, CENPT, EPRS1, PHF12, HCFC1R1, YTHDF1, CYBC1, RAB37, FAM111A, CRY1, TBC1D5, ZNF326, CD52, PTOV1, SHARPIN, SKAP2, SNX17, CANX, BUB3, RNASEH2C, INPP4A, CRTC2, TRAF3IP3, CKLF, C18orf21, ARPC5, SRRT, RNF13, TNFSF12, DHX15, CTSZ, CIAO2A, PIGH, IKZF5, IFI27L2, TMEM109, RABGGTB, ATP6V0E1, POLR2M, CD320, SH3BP5, PLEKHJ1, RSU1, ARHGEF7, PSME4, TMEM134, PPP1CA, SPON2, KLRG1, XAF1, MESD, CSTB, SLC7A5, C1orf162, CAPN1, TBC1D15, ASB8, PPIE, FTH1, LMNB1, DECR1, HLA-DRA, PEX39, SYF2, TNRC6A, DHRS3, MXD4, AKR1B1, PEPD, ATM, SETD2, RBL2, CDC25B, CSK, CMC2, ENO1, SIGLEC7, GZMK, CTDSP1, TPST2, HGS, FGR, ARPC5L, PARVG, SH3BGRL, ABTB1, FOXK2, SLC35B1, PSMB10, UCHL5, GRK6, CTPS1, GOLT1B, CD47, HSPA14, DUT, KRTCAP2, VPS13C, PRMT2, PCIF1, MIDEAS, TC2N, SELL, MYCBP2, FASTK, SNRPA1, VASP, TBC1D10C, HLA-DRB5, RNF145, BACC1, TENT4B, IQGAP2, PDXDC1, HSPA1B, FAR1, RICTOR, SELPLG, WDR48, STK39, TADA3, CTDSPL2, NECAP1, M6PR, SAP30BP, IRF8, SERPINB6, TM9SF3, FLOT2, BIRC2, TCF25, CORO1A, RBPJ, TMEM242, SAMHD1, FCRL6, TLN1, DCP1A, UBE2B, PER1, NRBP1, PHYKPL, DGUOK, ACAA2, NUCB2, VAMP5, MADD, BLTP3B, LPXN, GBP5, LRCH4, AKR7A2, NUP54, MAP2K7, SHISA5, FKBP5, MAPK8, HLA-DPA1, SYK, TAF15, SMARCD1, NAA38, MTCH1, PPP1R16B, AOAH, NFKB2, NDUFA3, DNLZ, TAX1BP1, UBL7, OPA1, MZT1, PDIA4, DNAJC3, ALOX5AP, RGS19, SDHC, TCERG1, OASL, MIF4GD, COQ4, STAG2, TIMM17A, CAPNS1, ANXA6, CD53, RNF5, RCSD1, ABCF1, IGFLR1, CD8A, METAP2, AP1G2, ATXN10, ARHGAP25, ARRB2, HEXD, FLI1, SLC25A11, HCLS1, PTPN18, HIF1A, SFSWAP, SQSTM1, RRP8, POLD4, TMEM141, MTG1, ZNF580, TSPAN14, RAC2, PRDX2, ATG14, DUSP23, TOX, PDCD6, CCDC12, PRPF40A, ECH1, RASGRP2, CAPN2, CHD8, HCST, PSME2, RALBP1, YARS1, DBNL, DESI2, UPP1, DOCK8, CCDC91, MAP2K3, CAT, RAE1, KLRC3, CIB1, RAB29, LSM14A, ELL, GSDMD, PIM1, TBCA, GRK2, MGST3, MEA1, LAMTOR2, LRP10, HINT2, SLC15A4, PFDN2, POLB, DDIT3, FCGR3A, MVP, BIN2, ANTKMT, GOPC, ATRX, LSM4, C6orf136, HNRNPH3, GALNT2, SLC25A3, COPZ1, NEDD9, PSMB9, PRKCB, AP2M1, PDAP1, FCER1G, STX10, SYNRG, NDUFAF3, HERC1, GSTP1, MEX3C, RER1

Column: 41467_2023_43504_MOESM5_ESM.xlsx-Pseudobulk_INSvsHC_PBMClineages-NKT_cell_DEGs
Caption: lineages to account for biological replication. We identified 1976 genes that were differentially expressed (|log**2**)  Supplementary Data 2
Genes (607): FOXO1, CCDC91, PITPNC1, GABARAPL1, PSME1, MACO1, IQGAP2, ETFB, IMP4, JAML, PHB1, CD53, N4BP3, ST3GAL5, CTSA, BSG, TLN1, GSDMD, LSM4, DOCK8, USP14, BACC1, KDM6B, ZDHHC7, ITGB1BP1, ZFPM1, PIN1, USP16, GTPBP4, FIS1, BIRC2, TANK, ARAF, MAP2K7, GSTP1, FTH1, ATF3, FZR1, HLA-DPA1, PTPRE, DENND1C, HSPA9, LYPLA1, KLRG1, FIBP, PSMB9, PMEPA1, OSBPL8, TSPO, STX10, KLHDC2, ITGB2, SH3BP5, EPB41, TNFSF12, CIB1, KCNAB2, FBXW11, LSR, TZMP1, IFI27L2, NRDC, STMP1, CDC25B, RER1, RALA, RNF11, RIPOR2, HCST, LRP10, PRF1, TUBB, ALOX5AP, CCDC107, ATRX, MAP4K1, FYB1, CYB561D2, LUZP1, ISCU, CST7, TNRC6A, MAPK8, GLUD1, PLEKHJ1, RAB27A, ANAPC11, COMMD2, ELL, SHARPIN, DNM2, NUCB2, ANXA5, KRTCAP2, PIK3CA, ATP6AP1, CD82, VAMP5, NBL1, ANXA6, CDK2AP2, DECR1, CCDC167, RB1CC1, PBX4, MYBL1, GLG1, SRM, FLOT2, ATXN10, PIP4K2A, PARP1, TUFM, TSR3, SCP2, RELT, MAPKAPK2, CAPN2, PNKD, BOLA3, C18orf21, GINM1, CDK11A, POLR3GL, MTCH1, UPF3A, TBC1D15, CFL1, NAA16, CLEC2B, DHRS3, ADD3, CD81, ATP5PF, RNF187, CSK, LMNA, BUB3, UBR5, IFT25, BIN2, FBXW5, POLR1C, CLIC1, PSMB10, ITGA4, SIK3, WHAMM, CMTM7, SFSWAP, CIAO2A, NME3, SURF4, YTHDF1, TMEM258, TEX264, SLC37A3, ADD1, FAM174C, SNX9, CNOT8, GMFG, RPS6KB1, IP6K1, ARHGAP15, TRAF3, UQCRC1, FCMR, TRAF4, CD27, CARD8, FAR1, CAPZB, DGUOK, CHD7, BTN3A1, BACH2, GRK6, CHD8, DBNL, SLC35E1, MEX3C, TRAPPC6A, SH3KBP1, TMEM134, PPP1CA, CDK12, CALM3, CD52, STK17A, RPN2, IL32, CACYBP, CFAP97, DGCR6L, RAC2, ANKRD12, YAF2, PTOV1, SH3BGRL3, STAT5A, OSTF1, NCS1, DAD1, SESN1, MYO1F, SDHC, HMGN3, PFN1, RNF213, SPON2, PHYKPL, NAA38, CORO1A, NELFA, ETFA, NDUFB7, PSMD6, POLR2E, LSM14A, ATG2A, PSME4, ACBD3, MYL12A, RIPK1, ADIPOR1, ECH1, DUSP10, NUP54, CNOT1, ASB8, DOCK2, TMEM109, RBL2, BCL9L, PRKCQ, NR3C1, DPM3, MAP3K2, MPG, CTSD, COG3, PRKCB, JMJD1C, RNF114, STUB1, IDH2, ABCG1, PDXDC1, CKLF, PCM1, B2M, PGLS, PGP, ISG20, PTTG1IP, CD74, GNPTG, IRF3, PRKDC, TRA2B, PPP1R16B, RNASET2, SHKBP1, UBE2A, PKM, CD3E, DHPS, DOCK10, UBE2L6, FKBP1A, SETD2, RALBP1, NKAP, DUSP4, TMEM256, FAM89B, ABI1, TALDO1, TBC1D10C, DCP1A, G6PD, BUD23, BEST1, TBC1D2B, CPNE1, TMBIM4, GNA13, OCIAD2, TAF15, LY9, RICTOR, N4BP1, PPP1R14B, ITGA5, SH3BP1, AKR1A1, RBCK1, PRR5, POLD4, ABTB1, TRAF3IP3, SP110, CHD2, LY6E, WBP1, GTF3A, SNRPA1, RAB29, CTDSPL2, TGFBR3, DHX15, SSBP4, SUPT3H, AGO2, GZMK, NAAA, ILF3, RGS19, DNLZ, ENO1, RBM7, UQCR11, SLBP, LAMTOR2, CLEC2D, DNAJC2, PERP, NICOL1, USP47, SH3BGRL, CCND3, NDUFA3, BCAP31, SRRM2, SLC44A2, CAPNS1, GNAI2, TMEM230, MRPL28, NCOR2, ATP6V1H, WASF2, H2AC19, PRDX2, HPS1, CLNS1A, LMBR1L, USP12, ICAM2, EEIG1, TPST2, AP1G2, S100A4, HNRNPH3, ZNF326, CDK5RAP1, NDUFS8, HLA-DMA, GZMA, SAR1A, RUNX3, SKIL, TAOK3, STARD10, MPZL3, CAMK2N1, ZNF267, SUPT5H, LSP1, ATG14, DGKZ, CTDSP1, LAMTOR1, SRRT, NDUFA11, PEPD, CAMLG, RSU1, ATP5IF1, PPM1A, ARHGEF7, IKZF5, IL2RG, GET4, CRTC2, PSME2, BTN3A2, TM9SF3, PSENEN, XAB2, TMEM41B, GPR108, EPN1, RNASEH2C, PSTPIP1, LAMTOR4, POM121C, APBB1IP, RCSD1, PLP2, NT5C, CMIP, PABPC1, PLD3, SKAP1, NSMCE1, TNPO1, ARID5A, YARS1, EML4, LAG3, BANF1, PDCD2, TMSB10, PKN1, PLAC8, MGST3, ATG4D, PPP1R18, MRPL22, VPS13C, METTL26, CD47, C1orf21, ARPC3, SAMD3, FDX1, TSPAN32, DARS1, CHCHD5, STX8, FDPS, PARVG, NCR3, NUDC, TRAPPC5, ZNF580, TGFB1, NAXE, GPS1, DYRK1A, SNRNP200, HACD4, CHD6, TMEM160, M6PR, KMT2C, NDUFB5, CD300A, HSPA1B, THAP2, SCRN2, ARPC5L, FAM76B, UPP1, PDIA6, PDCD6, DUT, RABL6, SHISA5, CD3G, BTBD6, AP1G1, REX1BD, CCDC12, YIPF5, LAGE3, AP2M1, TSTD1, BAX, CANX, NEDD8, UNC119, RBM34, ANKRD11, NEDD9, SELENOW, CFDP1, RHBDD2, CYBA, SPN, NEU1, WAS, RANBP9, SLC25A39, CYFIP2, IL18RAP, RAB22A, ITGB7, RNF145, PLEKHM2, HOPX, NDUFB10, PHPT1, LCK, CHURC1, NUP58, SNIP1, CORO1B, KCTD20, ARHGAP30, SELPLG, CARD16, TCERG1, FBRS, PLEKHM1, HIF1A, RGS14, TSPYL2, PTMS, MXRA7, CDK11B, HCLS1, PYHIN1, RGS2, VSIR, TOM1, ANTKMT, NDUFS7, TBCB, PIM1, BLTP3B, ITPA, TMEM179B, SYTL1, ARPC1B, PDAP1, GGA2, SELL, ACAA1, ATP5MC1, HLA-F, TRAPPC1, ACAP1, UTRN, HERC1, SNX17, GPSM3, OAZ1, TC2N, EMB, SAMHD1, SKI, SYNE2, FKBP8, RBPJ, GIMAP4, WIPI2, RARA, DRAP1, ARRDC1, CLIC3, MRPS34, MAP2K2, ARHGEF1, SYNRG, OASL, NAA10, MIF4GD, RABGGTB, LMAN2, TNFRSF25, AOAH, ITM2C, PTPN6, STK10, ZFYVE28, AQP3, ETHE1, RAB11B, BMAL1, NDUFS3, MT-ND2, AKR7A2, YTHDC1, DKC1, MAD1L1, AGTRAP, NFKB2, CREBBP, EVL, FLOT1, SOS2, RNF167, ATM, KAT6A, CD63, RELB, IGF2R, CAMK1D, GOLGA8B, PRMT1, CD6, SLC7A5, PHF1, TTC39C, COPS6, HLA-DRA, PMAIP1, ANAPC16, QKI, ZEB1, ITGAL, SERF2, FAM50A, PSMD12

Column: 41467_2023_43504_MOESM5_ESM.xlsx-Pseudobulk_INSvsHC_PBMClineages-CD8_T_cell_DEGs
Caption: lineages to account for biological replication. We identified 1976 genes that were differentially expressed (|log**2**)  Supplementary Data 2
Genes (454): TANK, ITPKB, RYBP, TSPYL2, ITGB2, JMJD1C, USP12, NUCB2, SH3KBP1, USP14, FCGRT, CLNS1A, LSR, RIOK3, EPB41, SUPT3H, ITGB1BP1, STX10, SELENOW, LDLRAP1, NR3C1, BANF1, STK10, SHARPIN, NUP58, CTSD, ITGA6, LAGE3, RAB22A, TBC1D10C, STAG2, DUSP8, NKAP, GPAA1, SHISA5, ABCG1, ARID5A, PCED1B, IL32, IFITM2, ANAPC11, SERF2, NINJ1, PLEKHO1, NDUFS7, FCMR, METTL26, BIN2, PRR5, JMJD6, RGL4, BIRC2, RBCK1, RAB24, LRCH4, ARL8B, LRP10, VEGFB, IST1, PHPT1, ATP6V1E1, CEP95, MRPL9, AP2M1, CYBA, TMEM230, OSTF1, UBE2B, VSIR, MAP2K7, TMSB10, PIP4K2A, TRAF3IP3, SLC75A1, LSM4, MAPK8, XAB2, RAB33A, HIP1R, PITPNC1, UPF3A, APBB1, ARPP19, DIABLO, RNF103, EIF1B, SH3BGRL, MYCBP2, WASF2, NAAA, ARHGAP30, DDX1, M6PR, HSPH1, ZDBF2, CD3E, NAA38, DPM3, RBPJ, SGSM3, DAD1, EMB, NSMCE1, CSNK1D, DECR1, TAOK3, GABARAPL1, EIF3J, FASTK, INPP5K, PARVG, TSPAN3, H1-2, PPP1CA, CD63, CD8B, TSPAN32, REXO2, FGD3, SUCLG2, RB1CC1, PDCD4, SYTL1, SRRT, SHKBP1, BSG, TOM1, SLC7A5, STUB1, ETHE1, RNF114, PMEPA1, TLN1, AKR1A1, FBRS, HLA-F, SNX9, ATP6V0D1, CORO1B, PRKCB, SELENOH, GPSM3, IQGAP2, GSTM2, PLD3, COMMD2, NDUFS3, ANKRD12, BAZ2A, PTPN6, POP5, IMPDH2, PIK3CA, RHBDD2, ANAPC16, MPZL3, BTN3A2, PRELID1, PSME2, SNRPA1, THEM4, FDX1, TAB2, SAMHD1, HNRNPH3, CALM3, PRKRA, NDUFB7, SETD2, PSMB9, PRXL2C, CD27, PRMT1, PHF14, ISG20, REX1BD, MRPL22, ATOSA, CRTC2, NUP54, TBC1D15, CD6, RNF167, PDXDC1, RBL2, GSTP1, NBL1, MAPKAPK2, MPG, TNRC6A, CDK11A, LCP1, RCSD1, SELL, RICTOR, MT1F, ATP6V0E2, LYPLA1, GZMM, CDKN1A, DOCK8, CARD8, TSTD1, TRAPPC1, TNFRSF25, SCML1, POLR3GL, DCP1A, DRAP1, NDUFB5, ZNF326, RANGAP1, MAP3K2, PRDX2, RELB, RAC2, MAP2K2, HCLS1, DNPH1, NFKB2, COMMD7, TMEM147, ARL2, TRAPPC6A, CDS2, NKG7, DNAJC2, RALA, PCM1, NUDC, CAPNS1, PHF1, RARA, ATP5MC1, PSMB10, WDR48, CREM, NEDD8, MTCH1, LAMTOR4, S100A4, ARPC5L, PLEKHB2, NFATC3, TALDO1, MGST3, BCL7C, PTOV1, RUNX3, CFL1, QRICH1, PARP1, RGS2, RNF145, ANXA6, NUTF2, NAXE, SIRAL2, GNPTG, FAM89B, PDAP1, FYB1, DGCR6L, CTDSPL2, SRM, FKBP1A, EVL, SNX17, CIB1, MYL12A, FAR1, TSPO, TCERG1, IFI27L2, DBNL, ATXN10, DYRK1A, POLD4, RBM34, SART1, TMSB4X, SH3BP1, CHD1, IL2RG, ZFAND6, AGO2, LMBR1L, ANTKMT, SLBP, CIAO2A, ENO1, KMT2E, PSMD12, HABP4, RNF187, UBE4A, SDF4, CNOT1, VAMP5, HIF1A, ADD3, TBCB, SQSTM1, P2RY8, STK17A, TOR1AIP1, CORO1A, AP1G2, NUP50, KDM3A, AP1G1, UVRAG, PFN1, KLHDC2, HCST, FKBP5, TMEM14C, SKI, BLOC1S1, UBE2A, GEM, TMBIM4, TXK, PRKCQ, DGKZ, EML4, IFNGR1, BACC1, PKM, KRTCAP2, BCAP31, ASB8, PLEKHJ1, MCRIP1, CPNE1, WIPI2, SCP2, SKIL, FIBP, BUB3, STMP1, IP6K1, ELL2, ARPC1B, GNAI2, PDCD5, USP47, RBX1, CD3G, HERC1, CCND3, FTH1, MAP4K4, CCDC93, LEF1, NDUFA3, BAX, MACF1, DHRS3, YTHDC1, CHD8, CMTM7, LCP2, DGKA, PHB1, RANGRF, ITGB7, GET4, TRAPPC5, TMIGD2, SSBP4, NDUFV2, LY6E, YAF2, COTL1, NRDC, WAS, HDAC1, RSU1, TMEM160, VPS26A, PSME4, TRAF3, NAA10, KRAS, IFITM1, ISCU, EEIG1, CD52, BEST1, NICOL1, NT5C, SAR1A, PSMC5, ZEB1, NME3, PDE7A, HMGN3, B2M, YIPF5, NDUFB2, SNRNP40, ABRACL, ARMH1, MGMT, PPP1R14B, RASAL3, SUN2, RNASEH2C, PKN1, ECH1, TPI1, S100B, CD96, C1orf162, BTN3A1, PPM1M, CDC26, LSP1, MACO1, RIPOR2, IFI6, KDM6B, SKAP1, PRRC2C, USP9X, SLC25A39, THEMIS, REL, DHPS, ETFB, LCK, BRAF, SAP30BP, NAA50, USP3, RPS6KB1, NCF1, ARHGEF7, UBR5, ACAP1, PPP1CB, RER1, GNA13, RPN2, GRK6, PRKACB, DUT, ITGA4, TIMP1, SAMSN1, DARS1, ACAP2, NHP2

Column: 41467_2023_43504_MOESM5_ESM.xlsx-Pseudobulk_INSvsHC_PBMClineages-CD4_T_cell_DEGs
Caption: lineages to account for biological replication. We identified 1976 genes that were differentially expressed (|log**2**)  Supplementary Data 2
Genes (419): TADA3, FLOT2, ISCU, RNF11, TNFRSF25, IQGAP2, PDXDC1, FCGRT, M6PR, TMEM14C, TMEM41B, UNC119, AP1G2, FKBP1A, SH3BP1, LRP10, CCND3, HIPK1, DPM3, DNPH1, PDIA6, TAOK3, HDAC1, POLR3GL, KRAS, STK17A, ZNF326, TPI1, ATP5MF, RARA, SRPRA, MAPKAPK2, LSM4, CALM3, PPT1, NRDC, EVL, IP6K1, MPZL3, STAG2, TMIGD2, ARHGAP30, SH3KBP1, NUP58, CARD16, ADD3, REL, ZEB1, PRKCB, ITGB1, ITPKB, CORO1B, ETHE1, SIRAL2, ITGB2, ARPP19, NSMCE1, POLD4, SUPT5H, SNRNP40, BIRC2, CTDSPL2, RNF167, METTL26, RASAL3, TLN1, VSIR, TBCB, TALDO1, POLR2L, ACTB, IFITM2, SSBP4, NDUFS7, INO80D, SNX9, DECR1, PARP1, PNKD, PRKRA, PKM, SNRPA1, IFITM1, NDUFB5, CARD8, TAB2, ANXA6, REXO2, ATP6V0E2, HAPSTR1, PSME1, BAX, PRKCQ, BSG, TRAF3, RNF145, PPP1R18, TBC1D15, MAPK8, ATP6V0E1, DUSP8, ETFB, NEDD9, SLC75A1, USP14, MPG, MACO1, HSPH1, CIB1, EEIG1, FIBP, TRAPPC1, UBE2B, FCMR, UBE4A, COMMD7, LMBR1L, ASB8, CTSD, RSU1, INPP4B, SHARPIN, SUN2, TFDP1, PDCD5, BOLA3, PRRC2C, GNA13, CRTC2, CEP95, RCSD1, ANAPC16, YIPF5, IDS, ATG14, ENO1, RNF187, ATP6V1E1, OAZ1, DKC1, H1-2, DUT, PHB1, GNPTG, DHX15, UQCR11, BTN3A2, SAR1A, MACF1, SKAP1, PCED1B, TCERG1, UPF3A, PTOV1, ARMH1, TBC1D10C, NFKB2, JMJD1C, VEGFB, PSMG4, EIF1B, NKAP, ABCG1, LCP1, DGKA, LAMTOR4, FBXW11, RICTOR, NDUFB2, BANF1, TRAPPC5, LAGE3, PDCD4, RBL2, POP5, ITGB7, RBCK1, PMEPA1, TSPO, DGCR6L, NDUFA11, SERF2, SELENOW, SELL, PIK3CA, CAPN2, CD52, SYTL1, NAAA, PDAP1, RPN2, USP47, DDIT3, FOXK1, MAP3K2, FKBP5, DGKZ, PPP1CA, MAP2K2, SH2D1A, DAD1, FLOT1, RNF114, ITGA4, TRAF4, RALA, SCP2, FERMT3, MTCH1, SAP30BP, RNASEH2C, RPS6KB1, CSTB, BACC1, RNF103, CCDC107, ISG20, NHP2, PITPNC1, DENND2D, SHKBP1, YAF2, NUTF2, DYRK1A, RAB22A, RIOK3, GLG1, PHF1, LYPLA1, IST1, PHPT1, ECH1, ARPC1B, TNFSF12, QRICH1, GABARAPL1, ARPC5L, EPB41, TMSB10, LIMS1, PCM1, BIN2, ELL2, TNRC6A, NAXE, PRELID1, NUP54, NUCB2, TEX264, BMAL1, TXK, FBRS, BUB3, ADSL, EMB, STK10, CHD2, TOM1, SQSTM1, ATP5MC1, PLEKHJ1, IL2RG, HNRNPH3, OSTF1, SAMHD1, ARID5A, NINJ1, PSME4, PAFAH1B3, IFT25, HCLS1, RIPOR2, IFNGR1, LCK, CD96, ALOX5AP, ZNF267, PLEKHO1, HABP4, TIMP1, PRMT1, TOR1AIP1, NOSIP, CMTM7, FBXW5, TMBIM4, CD3E, CPNE1, THEM4, ARL8B, DOCK8, CNOT1, ANXA5, WAS, DCP1A, HLA-F, AKR1A1, TMEM147, HIVEP1, COQ8A, RB1CC1, FAM89B, COMMD2, DARS1, CFAP97, CDC26, NICOL1, TSPYL2, CTDSP1, ACAP1, SDF4, XAB2, YTHDC1, AGO2, PPP1R14B, BLOC1S1, FLNA, SKIL, RHBDD2, POLR2A, DUSP10, SRM, SLC25A39, CHD1, SH3BGRL, LDLRAP1, HCST, KRTCAP2, GNAI2, CFL1, PPM1A, LSP1, TRAF3IP3, CD3G, SPG21, MORF4L2, PSMB10, NAA38, ARRDC1, CDK6, PLD3, STUB1, MGST3, PRDX2, CD4, ARRDC3, GPX1, RBPJ, MVP, TRAPPC6A, BRAF, HIF1A, ARPC3, USP12, TMEM230, KLHDC2, KDM6B, NAA10, RAC2, ERVK3-1, IL32, CAPNS1, ZNF292, DHRS3, DDOST, PSMB9, S100A4, FYB1, RANGAP1, PFN1, TSTD1, ITPA, DBNL, POLR2E, CHD8, WHAMM, RBL1, CYBA, NDUFS3, C1orf162, ITGA6, NDUFB7, PIP4K2A, S100A6, SHISA5, NEDD8, UBE2A, CDC25B, SCML1, BCAP31, ACAP2, GET4, SIRPG, COTL1, NUDC, ACADVL, AP2M1, TMSB4X, UBE2L6, FLI1, UQCRC1, PSME2, CD6, APBB1, RELB, GPAA1, TMEM160, CSNK1D, TRADD, CKLF, DDX1, MYL12A, NDUFA3, ANAPC11, CD27, CHD6, B2M, CD53, NT5C
